Paper: PMC13655140
Gene lists read by software from the paper's tables and supplementary files (Rummagene). Names were converted to human gene symbols, whatever the organism studied; row order is not kept.

Column: SupplementaryFile1.pdf-26-Marker
Genes (7): CD4 CD19 CD14 PTPRC FCGR3B CD8A NCAM1
